Paper: PMC6969412
Source: Rummagene, which extracts columns of genes from supplementary tables. Genes are given as human symbols even where the study used another organism, and not in the table's order.

Column: 12935_2020_Article_1104.nxml--Gene
Caption: all stages were included in this study as part of the training cohort. Among **1**  27-Gene immune signatureRFXAPULBP1TMSB4YRBP4LCNL1CCR6KLRK1PTX3MASP1HRGCCL22OLR1ROBO1BTCCHGBDKK1HBEGFINHBBPDGFAAVPR2IL20RARORBTNFRSF18TNFRSF25TNFRSF4SH3BP2ICOS
Genes (27): AVPR2, BTC, CCL22, CCR6, CHGB, DKK1, HBEGF, HRG, ICOS, IL20RA, INHBB, KLRK1, LCNL1, MASP1, OLR1, PDGFA, PTX3, RBP4, RFXAP, ROBO1, RORB, SH3BP2, TMSB4Y, TNFRSF18, TNFRSF25, TNFRSF4, ULBP1
